Paper: PMC4725767
Source: Rummagene, which extracts columns of genes from supplementary tables. Genes are given as human symbols even where the study used another organism, and not in the table's order.

Column: ncomms10259-s5.xls-Supplementary_Table_5_withQValu-Unnamed_46
Caption: Supplementary Data Set 4List of ANOVA significant proteins. Differentially expressed protein groups between the three breast
Genes (60): NDRG2 BKGD SCYL1 EIF2S2 CARS2 WFS1 EEF1G ECM1 ANXA1 SHTN1 ADIRF RCL1 GRB7 MCM3 DAD1 SURF4 SPOUT1 MYG1 GLS STMN1 CAPN7 MAPK3 PRIM2 ALDH18A1 CEACAM6 SEC16A ABAT FOXA1 FUT8 MAOB PNP NDUFAB1 TOMM70 PHLDA2 DNAJA1 PGM2 MIPEP MLPH AGR2 ARFGEF3 CDK12 TRAF2 HID1 DNAJA2 DLGAP4 PTPN2 MRPS27 PES1 COG3 ERO1A TM9SF3 IDH2 ENO1 DSC2 HK2 ERBB2 MCM5 GLOD4 ECHDC1 CMBL
